Gene lists read by software from the paper's tables and supplementary files (Rummagene). Names were converted to human gene symbols, whatever the organism studied; row order is not kept.

Genes (17): LEF1, FN1, KLK10, CLDN1, VIM, ZEB2, CCND1, SNAI2, SNAI1, ZEB1, CDH1, TJP1, TWIST1, TJP2, CGN, GAPDH, TJP3
Column: pone.0041335.s002.xls-Sheet1-Table_S1_Quantitative_real-time_PCR_primers
Caption: cDNA (1∶10 dilution) and 400 nM of primers (All primers were listed in supplementary **table S1**)  Quantitative real-time PCR primers. (XLS)  Click here for additional data file

Paper: PMC3422347
